Paper: PMC8280233
Source: Rummagene, which extracts columns of genes from supplementary tables. Genes are given as human symbols even where the study used another organism, and not in the table's order.

Column: 41467_2021_24631_MOESM5_ESM.xlsx-Normoxia-Supplementary_Data_2
Caption: directly regulated by MAFF through transactivation, we performed ChIP-sequencing on MAFF bound DNA from MDA-MB-**2**  Dataset 2
Genes (352): ACVR2B, ADAM19, ADAMTS15, ADAT2, AFAP1L1, AGO4, AIDA, AKAP12, ALDH3B1, ALG10B, ALKBH7, AMD1, AMMECR1, ANGPTL4, ANK1, ANK3, ANKRD33B, ANKRD46, AOX1, APOLD1, AQP3, ARHGAP22, ARHGAP40, ARHGEF17, ARID3A, ARRB1, ATOH8, ATOSA, ATXN1, B3GNT5, BAMBI, BAZ2A, BCAM, BCL7A, BFSP1, BID, BIVM, BMP4, BMP6, BOD1, BTBD19, C11orf24, C12orf76, C1QTNF6, CA12, CA13, CABLES1, CACNB4, CAMK2N1, CCBE1, CCNB1IP1, CCND3, CCT2, CD274, CD83, CDC42BPG, CDC42EP1, CDC42EP2, CDCP1, CDKN1B, CHST11, CHSY1, CITED2, CLIC3, CLIC4, CLTCL1, CLVS1, CMIP, CMTM3, COBLL1, COL17A1, COL1A1, COL27A1, COL5A1, CPEB2, CPEB3, CPED1, CRAT, CREB3L1, CREBRF, CSF1, CSF2, CTDSP2, CTSD, CYP1B1, DAAM2, DCP2, DENND6A, DHRS3, DHRSX, DHX58, DNMT3B, DYRK1B, ECH1, EEIG1, EFEMP1, ELAPOR1, ELF3, EMP1, EPAS1, EPHX1, ETV5, EVA1C, F13A1, FAM171A1, FAM20C, FAM219A, FAM43A, FBLIM1, FBLN1, FBXO10, FBXO32, FIGN, FLVCR2, FSIP2, FZD2, G0S2, GALNT10, GALNT3, GARIN2, GBE1, GDF15, GDI2, GIT1, GLIS2, GNG12, GNG5, GPR161, GPR3, GPR37, GPRC5C, GREB1L, GUCD1, HABP4, HAGH, HBP1, HECTD2, HEG1, HEXIM1, HIC2, HK1, HMGA2, HOXB9, HSD17B11, HTR7, IFIT3, IGFBP7, IL11, IL15RA, INHBB, IRF1, ITGA2, ITGB1, ITGB4, KCNN4, KIAA0040, KLC4, KLHDC8B, KLHL28, KLRC2, KRTAP2-3, LCOR, LCP1, LDLRAD3, LGR4, LITAF, LMAN1, LMBR1L, LMCD1, LMNB2, LMO3, LRRC58, LRRC8C, LTBP1, LYPD6, MAFF, MAPRE1, MCAM, MEGF6, MEST, MFSD2A, MGAT4A, MKNK2, MKRN3, MORC3, MPP4, MREG, MSRB3, MTHFR, MTMR9, MTRR, MUC5B, MXRA8, MYLIP, MYOM3, MYRF, NACC2, NAV3, NDEL1, NEBL, NEDD9, NEGR1, NEURL1B, NINJ1, NLRX1, NOG, NPAS2, NR1H2, NT5E, NTN4, NUAK1, NUAK2, NXN, OAF, ORAI3, PAFAH2, PAG1, PALM2AKAP2, PARD6B, PARL, PARP10, PCMTD1, PCOLCE2, PDGFB, PDK4, PER1, PFDN2, PGF, PGM2L1, PIAS4, PIK3CG, PIK3R3, PITPNC1, PKIA, PKIB, PKMYT1, PLA2G4A, PLA2G6, PLEKHA7, PLXNA1, PNRC2, POPDC3, PPM1H, PRDX3, PREX1, PRICKLE1, PRLR, PRX, PSKH1, PTPRJ, PXMP4, RAB11FIP1, RAB40C, RALB, RBM19, RCSD1, RHOB, RNF38, RPF2, RPL22L1, RPP25, RUFY3, S1PR3, SARDH, SCEL, SCML1, SCNN1A, SDC4, SEL1L3, SEMA3A, SEMA3G, SEMA6D, SERPINB8, SERPINE2, SESN3, SFTPB, SFXN5, SH2D5, SHC3, SHQ1, SKIL, SLC17A9, SLC25A42, SLC2A13, SLC2A3, SLC30A1, SLC43A3, SLC46A3, SLC7A2, SLCO4A1, SMAD6, SMAD7, SMIM14, SORBS2, SOX9, SPDEF, SPDL1, SPIRE2, SPTB, STC1, STEAP1, SYNPO, SYT12, TCEA2, TESK2, TET3, TFAM, TFAP2C, TGFB2, TGFBI, TGM2, THRA, TIMP3, TLCD3A, TMBIM6, TMCC3, TMEM154, TMEM161A, TMEM170A, TMEM51, TMEM71, TMEM87B, TMT1A, TMTC2, TNC, TNFRSF14, TNRC6C, TOM1L2, TRMT112, TSPAN2, TUBB6, UBAC1, UBE2W, UCN2, VIPR1, VPS37B, WEE1, WFS1, WRNIP1, YARS1, YOD1, YPEL2, ZBTB34, ZBTB5, ZER1, ZFP36L1, ZMPSTE24, ZNF385A, ZNF608, ZNF708, ZNF804A, ZSWIM4

Column: 41467_2021_24631_MOESM5_ESM.xlsx-Hypoxia-Supplementary_Data_2
Caption: directly regulated by MAFF through transactivation, we performed ChIP-sequencing on MAFF bound DNA from MDA-MB-**2**  Dataset 2
Genes (206): ACSS2, ACVR2B, ADAM19, AFAP1L1, AKAP12, ALPP, ANKRD13A, AOX1, APOLD1, ARHGAP22, ATL3, ATP8A1, B4GALNT3, BAZ2A, BID, BMP4, C11orf24, CA12, CAMK2N1, CAPN8, CARM1, CCDC28A, CCT2, CD68, CD83, CDC42EP1, CDC42EP2, CDCP1, CDH4, CDKN1A, CDKN1B, CEBPA, CENPM, CHCHD5, CHD7, CMTM3, COL1A1, COTL1, CYP26B1, DBNL, DCAF8, DENND6A, DHRSX, DIXDC1, DNAH2, EBAG9, EFR3A, EID2B, EIF4EBP2, EMP1, ERMP1, ETV1, ETV5, FAM171A1, FARP1, FBLIM1, FBRS, FGD4, FOSL1, G0S2, GALNT10, GALNT3, GARIN2, GBE1, GEMIN2, GIT1, GLIPR2, GNG12, GNG5, GPR161, GPR3, HABP4, HEG1, HK1, IGFBP4, IL11, IL15RA, ITGA2, KCNK3, KCTD2, LAMA4, LAMB3, LAPTM5, LCP1, LGR4, LITAF, LMLN, LMNB2, LYPLA2, MAFF, MARVELD1, MAU2, MBOAT1, MCAM, MDK, MEST, MMP10, MTRR, NACC2, NAGK, NFIB, NKX3-1, NLRX1, NPAS2, NR1H2, NSD1, NT5E, NTM, OAF, OAS1, OSBPL5, PAN2, PARL, PCDH1, PCTP, PDE2A, PDK4, PDLIM4, PEAR1, PFDN2, PFKFB4, PIGV, PIK3R3, PKDCC, PKMYT1, PLAT, PLXND1, PPM1F, PRDX3, PRELID1, PRSS12, PRSS3, PSKH1, RALB, RASSF2, RBM19, RCAN3, RCE1, RGS2, RIN1, RNF170, ROBO4, RPP25, S100A16, S100A4, S1PR3, SBK1, SCEL, SDC4, SEL1L3, SEMA3C, SEMA6C, SERPINB8, SERPINE2, SH3BGRL2, SHANK1, SIRT5, SIX5, SLC16A12, SLC25A22, SLC2A3, SLC7A2, SNX7, SOX9, SPDL1, SPRY1, SRF, ST6GALNAC4, STC1, STK10, STX16, SYT12, TET2, TET3, TFEB, TGFB2, TGM2, TIAM1, TK2, TLCD3A, TLR4, TMBIM6, TMEM158, TMEM161A, TMEM222, TNC, TREM1, TRIB2, TRMT112, TSKU, TSPAN2, TSPAN33, TUBA1A, TUBB6, UBAC1, UNC93B1, VCF1, VGF, VSTM2L, WRNIP1, XXYLT1, YARS1, ZBTB5, ZFP36L1, ZNF446, ZNF543

Column: 41467_2021_24631_MOESM5_ESM.xlsx-NormoxiaxHypoxia-Supplementary_Data_2
Caption: directly regulated by MAFF through transactivation, we performed ChIP-sequencing on MAFF bound DNA from MDA-MB-**2**  Dataset 2
Genes (261): ABLIM3, ACSS2, ACVR2B, ADAM19, ADAR, ADO, AFAP1L1, AJUBA, AKAP12, AMIGO2, AMMECR1L, ANKRD13A, ANKRD27, ANKRD33B, ANKRD52, ANXA3, AOX1, APOLD1, ARF3, ARHGAP22, ARHGAP35, ARHGEF17, ATL3, ATP1B3, ATP8B2, BAZ2A, BID, BMP4, BOD1, BZW2, C11orf24, CA12, CALM1, CAMK2N1, CAMTA2, CAP1, CARM1, CCNB1IP1, CCND3, CCT2, CD68, CD83, CDC23, CDC42EP1, CDC42EP2, CDCP1, CDH4, CDKN1B, CDS2, CEP85, CHD7, CHSY1, CMTM3, CNBP, CNIH4, CNN2, COL1A1, COL5A1, COTL1, CREB3L2, CSRP1, CTDSP2, CTDSPL, CTSC, CYB561D1, DCAF12, DCAF13, DCAF6, DCAF8, DCBLD1, DENND3, DENND6A, DHCR24, DHRSX, DIXDC1, DNAH2, DSG2, DVL3, EFHD2, EFR3A, EGLN3, EIF4EBP2, EMP1, ENOSF1, ERLIN1, ERMP1, ETV5, FAM171A1, FAM219A, FARP1, FBLIM1, G0S2, GALNT10, GALNT3, GARIN2, GBE1, GDI2, GHITM, GIT1, GLTP, GNG12, GNG5, GPR161, GPR3, GTF3A, GUCD1, HABP4, HEG1, HK1, HMG20A, IFIT1, IFIT3, IFRD2, IGF2BP2, IL11, IL15RA, ILF3, INPPL1, ITGA2, ITGA6, ITGB1, KCTD5, KDM4B, KLHL5, LAMB3, LAMC2, LAPTM5, LCP1, LEPROT, LGR4, LITAF, LMLN, LMNB2, MACROH2A1, MAFF, MAPRE1, MAU2, MCAM, MCFD2, MEST, MKNK2, MPRIP, MSN, MTRR, NACC2, NDEL1, NEDD4, NEURL1B, NLRX1, NOLC1, NOP2, NOP56, NPAS2, NR1H2, NT5E, NTM, OAF, ODC1, ODF2, PAM, PAN2, PAPSS2, PARL, PARP1, PDK4, PEX5, PFDN2, PIK3CB, PIK3R3, PKMYT1, PLAGL2, PLXNA1, PNP, PPM1F, PRDX3, PRNP, PRSS12, PRTFDC1, PSKH1, PTK2, PTK7, PTP4A2, PTPRJ, RAB11FIP1, RALB, RAN, RBM19, REXO1, RIN1, RNF170, RNF38, RNF4, RPP25, S100A16, S1PR3, SAT1, SCEL, SDC4, SEL1L3, SEPHS1, SERPINB8, SERPINE2, SH3BGRL2, SIRT5, SLC2A3, SLC39A1, SLC7A2, SMARCE1, SNX7, SOX9, SPDL1, SPRY1, SRF, STAC, STC1, STK10, STXBP1, SYT12, TAP2, TBC1D1, TET2, TET3, TFAP2C, TFDP1, TGFA, TGFB2, TGM2, THBS1, TIAM1, TK2, TLCD3A, TMBIM6, TMEM109, TMEM154, TMEM161A, TNC, TNFRSF10B, TNS3, TOR1B, TPM3, TPM4, TRMT112, TSC22D3, TSPAN2, TUBA1A, TUBB6, TXNDC12, UBAC1, VAMP3, VCF1, VPS37B, WARS1, WIPI1, WRNIP1, XXYLT1, YARS1, YWHAH, ZBTB4, ZBTB5, ZFP36L1, ZNF185
